Paper: PMC12413313
Source: Rummagene, which extracts columns of genes from supplementary tables. Genes are given as human symbols even where the study used another organism, and not in the table's order.

Column: JCMM-29-e70824-s001.pdf-0-Gene
Genes (10): GLI1 CCL20 ARG1 IL1B CSF2 GAPDH IL17A IL6 IL10 CCR6
